Paper: PMC13654811
Source: Rummagene, which extracts columns of genes from supplementary tables. Genes are given as human symbols even where the study used another organism, and not in the table's order.

Column: JTXS-57-e70118-s001.docx-1-Test
Genes (7): C2, C3, C4A, C5, C6, C7, C9
